Paper: PMC12852651
Gene lists read by software from the paper's tables and supplementary files (Rummagene). Names were converted to human gene symbols, whatever the organism studied; row order is not kept.

Column: 41598_2025_30686_MOESM1_ESM.docx-0-Gene
Genes (147): ABL1, ACTB, AJUBA, AKT1, AKT1S1, ALOX15, ALOX5, ANKRD1, APC, ATF4, ATF6, ATM, AXL, BAX, BBC3, BCL2L1, BIRC5, BRCA1, BRCA2, CCN1, CCN2, CCNA2, CCND1, CCND2, CCND3, CCNE1, CCNE2, CDC42, CDH1, CDH2, CDKN1A, CHEK1, CREB1, CTNNB1, DKK1, E2F5, EGFR, EGR1, EIF2A, EIF4E, ERBB2, ERBB4, FGF1, FGFR1, FGFR2, FOXA1, FOXD3, FOXO3, FTH1, FZD1, FZD2, GPX4, GSS, GSX1, IKBKE, IL6ST, ITCH, ITGA5, ITGAV, ITGB1, JAK2, KLF4, LATS1, LATS2, LRP5, LRP6, MAPK1, MAPK3, MAPK8, MELK, MMP2, MMP9, MOB1A, MOB1B, MST1, MTOR, MYC, NANOG, NF2, NOTCH1, PIK3CA, POU5F1, PTEN, RASSF1, RASSF6, RBL1, RBL2, RHOA, RICTOR, RPLP0, RUNX1, RUNX2, S100A1, SALL4, SAV1, SLC2A1, SLC2A3, SMAD1, SMAD2, SMAD3, SMAD4, SMAD5, SMAD6, SMAD7, SMAD9, SMO, SOX10, SOX2, SRC, STAT3, STK3, STK33, STK38L, TBX5, TCEAL9, TCF3, TCF7, TCF7L1, TCF7L2, TCL1A, TEAD1, TEAD2, TEAD3, TEAD4, TFAP2C, TGFB1, TGFBR1, TGFBR2, TGFBR3, TGFBRAP1, TJP2, TNFRSF10B, TP53, TP53AIP1, TP73, TWIST1, VDAC2, VDAC3, VIM, WNT1, WNT11, WNT3, WNT3A, WNT5A, WNT5B, YAP1, ZFP42
